Paper: PMC11380859
Gene lists read by software from the paper's tables and supplementary files (Rummagene). Names were converted to human gene symbols, whatever the organism studied; row order is not kept.

Column: ijgm-17-3837.nxml-Table_1-Gene
Genes (11): ACSF2 ACTB CDO1 DNAJB6 FH GPX4 LPIN1 MT1G MYB PSAT1 SOCS1
